Paper: PMC2824165
Source: Rummagene, which extracts columns of genes from supplementary tables. Genes are given as human symbols even where the study used another organism, and not in the table's order.

Column: v1.xml-Table_1-Gene
Genes (9): MEIS1 DPP6 BTBD9 FGGY ITPR2 CFH APOE IL2RA SEMA5A
